Paper: PMC5671342
Source: Rummagene, which extracts columns of genes from supplementary tables. Genes are given as human symbols even where the study used another organism, and not in the table's order.

Column: v1.xml-Table_II-Current_NCBI_Gene_Name
Genes (25): MSR1, MRC1, LRP1, SSC4D, COLEC12, CD14, CD36, CLEC7A, CD44, SCARB1, MARCO, CD163L1, CD207, CD163, SCARA5, CD68, LRP2, OLR1, CXCL16, MEGF10, STAB2, SSC5D, STAB1, ASGR1, SCARF1

Column: v1.xml-Table_III-Current_NCBI_Gene_Name
Genes (25): CD68, SCARA3, LRP1, STAB1, CD14, CD44, COLEC12, SCARF1, CD36, CD163L1, MSR1, MEGF10, ASGR1, SCART1, CXCL16, OLR1, LRP2, SSC5D, CD163, CLEC7A, SCARB1, SCARA5, SSC4D, MARCO, STAB2
